Paper: PMC8338889 (part 4 of 4)
Source: Rummagene, which extracts columns of genes from supplementary tables. Genes are given as human symbols even where the study used another organism, and not in the table's order.

Column: can-21-0791_supplementary_table_13_suppst13.xlsx-Supp_Table_13-Other_driver
Caption: Click here for additional data file
Genes (308): A1CF, ABI1, ABL1, ABL2, ACKR3, ACVR2A, AFF1, AFF3, AKAP9, AKT1, ALK, APC, APOBEC3B, ARHGAP26, ARHGEF10, ARID1A, ARID1B, ARID2, ASXL1, ASXL2, ATM, ATR, AXIN1, AXIN2, B2M, BARD1, BAZ1A, BCL10, BCL11A, BCL2L12, BCL9, BCL9L, BCLAF1, BIRC6, BMP5, BRAF, BRCA2, BRIP1, BTG1, CACNA1D, CAMTA1, CARD11, CASP8, CBFA2T3, CBLC, CCDC6, CCND1, CCNE1, CD209, CD79A, CDC73, CDH10, CDH11, CDH17, CDK4, CDKN2A, CHD4, CHST11, CIC, CLIP1, CLP1, CNBD1, CNOT3, CNTNAP2, CNTRL, COL3A1, CPEB3, CREBBP, CSMD3, CTCF, CTNNA2, CTNNB1, CTNND1, CTNND2, CUL3, CUX1, CYSLTR2, DCC, DDIT3, DDR2, DICER1, DNMT3A, DROSHA, EBF1, ECT2L, EGFR, EP300, EPHA3, EPHA7, ERBB2, ERBB3, ERBB4, ERCC2, ERCC4, ERCC5, ERG, ESR1, ETNK1, ETV1, EWSR1, EXT1, EZH2, FAM135B, FANCD2, FAS, FAT1, FAT3, FAT4, FBXW7, FGFR1, FGFR2, FGFR3, FGFR4, FLT3, FNBP1, FOXA1, FOXO1, FOXP1, FUS, GATA3, GNAQ, GNAS, GPC5, GPHN, GRIN2A, GRM3, H3C2, HERPUD1, HLF, HOXA13, HRAS, HSP90AB1, IDH1, IDH2, IKZF1, IL7R, ITGAV, ITK, JAK1, JAK2, JAK3, KAT6B, KCNJ5, KDR, KEAP1, KIAA1549, KIT, KLF6, KMT2A, KMT2C, KMT2D, KNSTRN, KRAS, KTN1, LARP4B, LIFR, LMO2, LRIG3, LRP1B, LZTR1, MACC1, MALT1, MAP2K1, MAP2K2, MAP3K1, MB21D2, MECOM, MEN1, MET, MLH1, MLLT10, MLLT6, MN1, MPL, MSH6, MTOR, MUC16, MUC4, MYB, MYC, MYH11, MYH9, NACA, NBEA, NBN, NCOA1, NCOA2, NCOR2, NF1, NF2, NFE2L2, NIN, NOTCH1, NOTCH2, NR4A3, NRAS, NRG1, NSD1, NT5C2, NUMA1, NUP98, NUTM1, PAX3, PAX7, PAX8, PBRM1, PBX1, PCM1, PDE4DIP, PDGFRA, PDGFRB, PIK3CA, PIK3CB, PIK3R1, PLAG1, PLCG1, POLD1, POLE, POLQ, PPM1D, PPP2R1A, PPP6C, PRDM1, PRDM16, PRDM2, PREX2, PRKACA, PRKCB, PRRX1, PTCH1, PTEN, PTPN11, PTPRB, PTPRC, PTPRD, PTPRK, PTPRT, PWWP2A, RABEP1, RAC1, RANBP2, RB1, RBM15, RGS7, RHOA, RNF213, RNF43, ROBO2, ROS1, RPL22, RSPO2, RUNX1T1, SALL4, SET, SETBP1, SETD2, SETDB1, SF3B1, SGK1, SLC34A2, SMAD2, SMAD3, SMAD4, SMARCA4, SMARCB1, SMO, SNX29, SPEN, SPOP, SRGAP3, SRSF2, STAG1, STAT5B, STIL, STK11, STRN, SUFU, SUZ12, TBL1XR1, TCF12, TCF7L2, TCL1A, TET2, TFRC, TGFBR2, THRAP3, TNC, TP53, TP63, TPR, TRIP11, TRRAP, TSC1, TSC2, U2AF1, UBR5, VAV1, VHL, WNK2, WT1, XPO1, ZBTB16, ZEB1, ZFHX3, ZMYM2, ZNF331, ZNF521, ZNRF3

Column: can-21-0791_supplementary_table_17_suppst17.xlsx-Supp_Table_17-dependency
Caption: Click here for additional data file
Genes (89): ABL1, ACADSB, ACVR1B, AFDN, AFF3, ALK, ANO1, ANP32E, AP1G1, APBA2, ARL10, ASIC2, BAG6, BCAS3, BCL2, BCL6, BCR, BEST3, C2orf69, CA3, CCDC3, CHMP4C, CIC, CRADD, CRTC1, EBF1, EML4, EMSY, ERG, ESR1, FGFR2, FGFR3, FLI1, FOXO1, FOXR1, GAB3, GNS, GRK4, GSDMB, IGHMBP2, IQGAP1, JUP, KMT2A, LASP1, LDLRAD3, MAML2, MAP2K1, MLLT1, MRC2, MSRB2, MTDH, MTSS1, MYCL, MYCN, NFE2, NMRAL1, NUTM1, OARD1, OAZ1, OS9, PAFAH1B2, PAX3, PAX7, PHF8, PML, PPM1G, PPP3CA, RARA, RASSF9, RFLNA, RIPOR3, RNF139, RUNX1, RUNX1T1, SMIM12, SOX5, SS18, STRN3, SYNRG, TBX18, TMEM38B, TOP3B, TP63, TRHDE, UCK1, VPS53, WNT16, WNT7A, ZC3H7A
